Paper: PMC10826441
Gene lists read by software from the paper's tables and supplementary files (Rummagene). Names were converted to human gene symbols, whatever the organism studied; row order is not kept.

Column: JCMM-28-e18068-s001.docx-2-Antigen
Genes (5): E2F1 FOXP3 GAPDH QKI XBP1
